Gene lists read by software from the paper's tables and supplementary files (Rummagene). Names were converted to human gene symbols, whatever the organism studied; row order is not kept.

Genes (24): MAP2K1, ARAF, FGFR3, MET, FGFR1, GNAQ, IDH2, NRAS, ALK, APC, RET, HRAS, GNAS, AKT1, BRAF, NF2, NF1, JAK3, KRAS, PTEN, TP53, FGFR2, IGF1R, STK11
Column: v1.xml-Table_1-Genealtered

Paper: PMC11246816
